Paper: PMC10013750 (part 1 of 2)
Source: Rummagene, which extracts columns of genes from supplementary tables. Genes are given as human symbols even where the study used another organism, and not in the table's order.

Column: pnas.2214888120.sd02.xlsx-Annotation-_MM_Core-Gene_Symbol
Caption: Dataset S02 (XLSX)  Click here for additional data file
Genes (1007): TMEM64 MAPRE3 LEO1 SERPINE2 ATP5MG TRABD2B TMEM59 ENG UBL5 TEX264 NAA11 ZFR2 GTF2IRD2 OR9A4 ROR1 TPD52L1 AMOTL2 DENND3 ZFAND2A IP6K2 RERE FBXL16 ALPL LCN2 TPM1 KIRREL3 RAB34 LHFPL6 FOXN3 TNFRSF11B LIX1L NAXD ECSIT SLC66A1 BDNF CELSR3 COL5A1 ATP6V0B BSDC1 STEAP3 STK38L PQBP1 SLC7A2 LRRFIP2 DALRD3 FERMT3 OGFOD3 SMG6 PICK1 ERGIC3 TK2 SLC25A36 PIGK SLC24A3 RNF166 LY9 SLC7A1 FOXC1 PRKAB2 UBA1 TMED4 CAPN6 PMS2 DLG4 CDK11B AP3S1 SLC5A3 C1S CDC50A FRAT2 SDS CXADR ARTN DDIT3 ENTREP3 AK7 FAM107B CAPN5 RNF128 SLC17A5 NINJ1 PHEX H2BC10 METTL17 MUSTN1 WDR13 TPRG1L SMAD7 MAPK8IP3 F5 LDAF1 OBSCN PLEKHH2 SHLD3 MRPL4 PPM1H NR5A2 GABARAPL1 ZMIZ1 ZNF609 YIPF4 RPL38 ENSA SAA1 TGFBR1 ANKRD16 TRIM3 THOC2 SPG21 IMP3 ACP3 RPL14 HOOK2 CSF1 MEF2B CD37 NR4A2 LIFR MASP2 IGF1 HIGD1A ENPP5 IDUA LRG1 COL28A1 DLGAP1 ANGPT1 CEBPD MAN2C1 NUPR1 AHR NLGN3 TIMM29 RBP2 GNGT1 MTUS1 PIM2 TINCR EIF3H TMED1 ZBTB9 ACP6 MTSS2 AQP5 PGRMC1 DIPK2A APBA3 SLC25A29 CPLX2 GTF2A1L MLLT11 NDUFB11 BSPRY GAA RBPMS UBE2B FZD9 MGST1 FBXO2 RPH3A GSTA4 MAP2 MRGPRF SRPK2 ELOVL5 GRID1 SYCP3 SFRP1 SLC7A5 ZBTB7C CTSB ITPK1 NRP2 PANK4 PPP1R37 SEC31B MAP4K3 ME3 RPL29 GSTM3 TXNDC16 ZC2HC1A GRINA SPRYD7 CHDH GPR146 ID2 TSHZ1 ST3GAL3 DUSP16 METTL25B HTRA3 MAFG ZC2HC1C WLS UBP1 ZBTB33 SCAMP2 PRSS23 TNR FAM50A EGLN3 DCST2 C9orf40 B4GALT2 TNIP1 P3H3 TUBB4A PABPC4 WBP4 ARHGAP4 TGM4 PTX3 COL6A2 ARHGAP28 LHFPL2 TGOLN2 CNTNAP1 CCN1 PLAT GPER1 PPP1R15A SNX1 SPOCK2 ANGPTL7 CREBL2 GOLGA4 ZNF622 GBP1 TRIB1 EPHX1 SLC38A3 MAP1LC3B RBM7 FBXL12 DYNLT3 USP19 NAGA P4HA1 OTUD5 UTP14A PCED1B KANK1 CDON IVNS1ABP MSRB3 NT5E AK5 TWIST1 THBS1 IRAK2 MTHFR TSPAN3 DLC1 KLF9 TCF25 PAPPA2 C1RL MCTS1 ARMC8 COL6A1 MTF1 FDX1 TFAP2C FBP2 GCNT1 CTSA MPP3 SDC2 LURAP1L NDRG4 SLC16A10 EMC7 GNAL PIWIL2 ULK3 PARP3 GRAMD1B SPP1 DNM2 ZDHHC9 CPM RGS2 MATN2 ATRIP HHIP CYP27B1 OAZ2 OTUD1 TNFAIP2 ALDH3A2 NCK1 C3 LRRC71 GRK5 GSTT1 TBC1D25 ANPEP DEPP1 COL8A1 ZBTB44 ITGA2B TTC28 RGMB SGK1 GLI2 PRKX P3H1 SPSB4 SMIM1 NOTCH4 CLCN2 UQCRH PODXL ZNF627 IGFBP6 PPAN STEAP4 DOCK6 ATP13A2 LAMB2 FNIP1 SARDH PDXP KDELR3 SMIM14 LAMP2 OVGP1 QTRT1 IL20RB CSTPP1 MTFR1L STMP1 TERF2IP ARHGEF6 VPS11 ACSS3 RAB5A KCTD16 SOD3 FCGRT IP6K1 CTSV MT-ND1 POMGNT2 USP3 SELENOK MIB2 TOM1 RHBDL3 NKPD1 F13A1 GPRC5B MAPKAPK5 OR2W3 SLC12A9 SENP6 LGR4 MEGF6 LAMA4 THBS3 PLEKHA3 PRKCD CATSPERD PLEKHG1 COMMD4 SRPRB SLC1A4 KANK2 SAT1 XDH PLBD2 LZTS3 BPIFB1 NFE2L1 IRF2BP2 ECRG4 MEDAG RPL4 IGFBP7 STMN4 PTPRK CACNG7 CRYAB PLPPR4 SHISA5 MTSS1 SEC62 IQCB1 SEC16B THAP3 TINAGL1 SQSTM1 DNAJA4 APBB3 KANSL2 CLK3 PKD1L3 TSPAN5 SPN LVRN OSR2 IRAK1BP1 LZTFL1 SAMD4A SENP3 NFIB PFKFB3 CCDC166 NKAP MRAS LGALS3 CEMIP DHX30 MAFF APEH AUH MGAT4B INPP5A ARIH1 H4C9 CDK10 ASPG ESPNL COBLL1 CALCRL KRI1 STX3 FTL TF HDGFL2 PRKCG CFAP410 HSPB2 ADAM15 PIM1 CAVIN2 ARAF CCDC80 TLE1 SESTD1 PPM1J TBL1XR1 ZSCAN25 C18orf32 RGL1 PALMD MSI1 ATP6AP2 DUSP1 GGA1 NAPEPLD ZNF280C NFATC1 ZPR1 ATG14 FAS RNF113A CLDN2 FOXQ1 RAP2C HEY1 KLF11 PRKCSH WNK4 MRPS30 SLC16A11 CACNA1D CHORDC1 TNFRSF19 CTDP1 TEC TREM2 HSPB6 BST1 NPC2 NDUFA1 UBXN11 PRTG CITED4 RHBDD1 C8orf82 RNF123 SERPINE1 ITGB8 PPM1L LGALS4 PAN2 CAMK1D UNC5A OSBPL9 PI16 PELI2 INKA1 KEAP1 MAOA C1orf198 PDGFRA NFRKB STOML1 COL4A5 GPNMB POSTN FRY RBP1 CASR SLC48A1 IRX1 RNF111 TFE3 TXNL4A RAB18 ARK2N BBLN SLC25A38 STARD5 FBXO44 BNIP2 ENPP2 SLC6A9 TOGARAM2 CYP46A1 YJEFN3 RPL39 TNPO2 GCLM RPL17 SCN5A AMIGO2 TIMM8B RGCC MBD1 SLC35A2 PADI6 MROH1 RNF214 COL12A1 ARGLU1 SNAPC1 NCKIPSD HMG20A NLRC5 TMEM91 SNX30 KCND1 CDC37 PLOD1 MED17 PRMT8 SBDS EMC1 H2AJ TMEM87B NR3C2 SLC7A7 SERTAD2 SLC3A2 PIGB GP1BA CENATAC AKAP8L COL16A1 PDLIM2 GNB5 HPS3 NEDD9 CDHR4 MXD1 PDE4D UBL7 FOXJ2 SS18L2 HEMK1 KLF4 MOCS2 TNN CNBD2 NMNAT3 HYAL1 HSPA4L C1R TLN2 KIF26A MR1 ITGA10 LGMN LAG3 CYP1B1 DVL2 CPNE7 TNXB GJC2 MASP1 PIAS1 OGN CCN2 LRRC32 ADGRA2 TNFRSF25 SCPEP1 STAT5A DPT HEXA LMCD1 UBE2E2 COL2A1 MICAL2 HDAC6 ADAMTS8 STX6 MAEA JMJD6 RCCD1 SKIC8 CXCL6 HSPA1A VEGFC PRKCA SECTM1 DNAI2 RPS25 THSD4 INSIG2 SOX4 PLEKHG5 CXXC1 ARHGAP44 EFNB2 PRELP DVL1 PPP3CA BUD13 OXSR1 EXT1 ATAD3A MAPKAPK3 JCAD ELK1 GDPD2 AKR1B10 ARIH2 SPRING1 PLEKHO1 VWA5B2 COL4A6 ASIC3 RSPO3 CREG1 SPAG4 WDR45 PHOSPHO1 YPEL3 ST13 ZNF184 LEMD2 PROKR1 EPHB4 DUSP10 PELI3 CDK16 LMO7 ZSWIM8 SORBS3 RHD KIAA0040 BTG3 HYOU1 PAFAH1B2 GALNT15 PERM1 SHANK1 QRICH1 AQP1 OSMR SLC6A2 MYLK FTSJ1 SAXO5 SNX8 CLN8 RASD1 LRRN4CL CP TPP1 CAMK2A IFT46 RPS6KA5 MATK NR2F1 PROK2 CST6 HDAC5 NR4A1 SIPA1L2 LRIG1 MKRN1 SERPINF1 MBP ATG4D DUSP3 OPTN RCAN2 LBP GALR2 RAB7A BDH2 SHFL TIMM17B H1-2 GAD1 LZTS2 CSPG5 VEGFA PRKCB HORMAD2 PLOD2 GNPTG CNIH2 ANKRD11 PPARGC1A OCRL ZNF317 EDC4 OSR1 CCDC126 GGA2 NAF1 P4HA2 STOM PLA2G12A ZEB2 GLA PRXL2A SDC4 ZNF25 PIP5K1A PHF1 ERRFI1 PNRC1 DNAJB4 COL20A1 PDGFRL WHAMM HS3ST1 MGP P2RY14 SIRAL2 RHOD GSKIP CPNE2 TSPAN13 ARHGEF10L CASP4 CD274 ARID5B PDCD7 SLC16A8 AGTRAP ESM1 MORF4L1 DCN SLC25A23 IL7 CELA1 LRRC45 HEG1 PDGFRB CRIM1 GPKOW RAB11B GBA1 FLCN SLC37A4 APOE DIS3L RSRP1 GALC CISH LPIN2 ADGRF5 TCF12 ACADVL TLR2 GAB3 KIAA1755 PLEKHO2 CCNL2 CLIP4 SEC14L1 CCND2 DMP1 IFNGR1 DNAJB9 CARMIL2 SGMS2 LDLRAD3 ABHD5 CNKSR3 UPF3B SAXO4 FGD2 MTO1 TNFSF9 SSC5D PHACTR1 GPSM2 RCAN1 OR5AN1 FKBP7 TNS4 LBH HSPB8 EMILIN1 CERK CADM1 ASAP1 HACD3 ZFAND3 NYAP1 NPEPPS WNT10A SNX18 TIMM44 FAAH INMT HAPLN4 YPEL5 ICAM2 CD74 PMP22 BGN RMC1 LIMCH1 EIF4A2 PLSCR1 GABRD RRAGC AAGAB PIK3R1 UCK1 TMEM25 TC2N TGFBR3 REXO2 ARL8B CDC16 CPT1A MAP2K1 AOC2 KIF5A TMEM212 SYBU RNF11 C4B CFH NPRL2 ATP6V1C1 HERPUD2 ARID3B ITIH2 CLMN RPS27 TSPAN11 CTSZ OLFM1 ANTXR1 CTDSP2 STUB1 PCOLCE2 TMEM169 HDHD2 COL4A2 CCDC24 PABPN1 TTC5 DNAJB1 ZAN PCDH18 GNAO1 GRIN3B PSD HLA-DMA TTC16 RNF7 GINM1 TMOD1 CDHR1 WBP2 FOSL2 CAMTA1 ADPGK NUP210L TAF3 UPB1 MCUR1 ITM2C KLHL21 PFN2 SMOX CFAP74 IL34 GNL1 FGFRL1 ZNF707 STEEP1 ELN GLRX ACAD11 SSBP2 DPP7 BCL6 AVIL IPO13 PVR NAA80 NEO1 TNFRSF9 NPTN HID1 TRIM62 SEMA3F CPE PTPN23 CEBPB A3GALT2 PLEKHM2 EEF1A1 ZC3H8 GSDME CHRNB2 ZFAND5 XK TRIP6 TPT1 GCLC MYO5C KLHDC2 HTATSF1 FEZ2 PLSCR4 CRLF2 CMKLR1 TRMT1 H2AC25 TTLL6 OPLAH B2M TGIF1 HHIPL2 RPLP1 UBALD1 CRACR2A CSNK2A2 POLR2M TMEM167B CCDC163 MAP6 CCN5 IRX2 ATP1B3 PNPLA2 PDZD7 GNL3 SUGP1 DTX3 CCL2 CRABP2 UBA5 GRIPAP1 SUSD5 WDR82 CITED2 KANK4 SRRM3 PIK3R4 FBXO21 CFAP418 SLC17A9 TMEM106B ABI3 USP20 SIL1 RPS21 P2RY6 VMA12 DNM1 NEU1 DYSF MMP19 FTH1 SULT1E1 UNC13D HYAL3 ATP1B1 PLEKHG6 DIXDC1 RERG ZBTB7B PTGS2 MAPK15 COL11A2 WSB1 HMOX1 ELAVL3 CALR SHD IL11

Column: pnas.2214888120.sd02.xlsx-Annotation-MM_Rim-Gene_Symbol
Caption: Dataset S02 (XLSX)  Click here for additional data file
Genes (988): APPL1 ARAP2 GCNT2 CPD GPR39 PHF21B APBB1IP SLC4A11 NLN CENPL MYRIP CHST11 MET RAD18 FANCM RBPMS2 MMP1 CXCR3 CENPX PRIM2 ZC3H7A PLEKHA2 CRYBG1 SLC37A1 LOXL3 FERMT1 HACD4 CCNB2 PIF1 TMEM178A DYNLT1 TP53I11 MORC4 TUBD1 ADGRE5 C6orf141 NSL1 CHCHD6 CSRP2 TM7SF2 CEP192 GLS2 LSS DDAH2 CIT UBQLN2 PCDHB15 H2AC4 PPP1R14B HYKK CKAP2L RUFY4 CLDN7 RGS14 ECT2 LAMB3 SYT7 FMR1 NEIL3 CCNE1 CMPK2 IFI16 NT5DC2 APOOL NIN FANCL DARS2 STRIP2 SCD LANCL2 F2R TK1 LAMC2 STARD4 CARD6 TRIM36 RAC3 CDKN3 KRT8 C4orf33 CTTN MVK ME2 KIF24 AURKA SLC9A5 TLNRD1 TLN1 UBE2S SGK3 PLPP2 EVL AURKB TTC32 TMEM79 C2CD2 TUBGCP2 DEPDC1B PROX2 UBE2C CALM3 SKA3 CDCA8 METTL9 PTBP1 FAM20B RAD51AP1 PAK1 LPCAT1 FLACC1 TMEM117 PPFIA3 ARID3A IDH1 DUSP9 SAMD12 GRK6 PITRM1 GTSE1 MIS18BP1 MMP10 NUCKS1 MAP3K14 PAQR4 KIFC1 KRT18 HNRNPA2B1 NUP205 CENPA HNRNPA1 PRKG2 ERG28 KCTD11 PCBD2 VASH2 BRCA2 ID1 YWHAZ SFN COXFA4L3 PKP2 TXK PTPN18 KRT14 ASF1B ANKRD66 QTMAN CCSAP METTL4 NSDHL SH2D1B RPS6KA6 GMNN KNSTRN ALG10 CCDC68 RNASEL PGBD5 PLEK2 ATAD5 LMO1 CASP3 MAPK11 POLA2 NUP93 MADD MYL11 DIP2A CENPM ZC3H4 LY6H WDHD1 GSTM1 AAAS IQGAP3 SPPL2A INTS10 ARRDC1 FANCB KCNK2 CENPE ZRANB3 CDK5R1 MRGPRE TROAP SELENOH AMMECR1 DHCR7 NMI POLD1 GRAMD2A KIAA1328 MED24 CHAF1B PRIM1 GOLGA7B VENTX FASN CEP128 ERCC1 EME1 CASP7 MYOF TIPE1 ZNF184 TUBB4B ZNF473 SLIT3 TBX15 ACTA2 UHRF1 SLC26A9 PGAP1 FH PRR14L SLC25A24 MIMS1 TJP2 HOMER1 TMOD2 CALM1 DBI DGKA MSH2 CNST PXN ANKLE1 HTR5A DUSP6 CDKN1A NEMP2 ZNF3 TRIP13 ABHD8 ARHGAP11A HAUS8 RNF141 CDK5RAP2 TBKBP1 ZNF878 DEPDC1 KCNIP3 LRRC8C MMD SLK PCDHGA12 UVSSA ATAD2B ARHGEF7 PFKFB1 BAIAP2 HAT1 MAD1L1 NSF NCAPG2 URGCP CEP72 CCND1 TIAM1 CDKL2 RAD51C KIF16B NRARP COL5A3 VSIG10 FANCA PPP1R13L SH3PXD2A RFC4 DAGLA NARS2 VRK2 ELOVL6 PLEC TICRR CDC42BPA RNF213 DPY30 IL18RAP ARK2C LRRK2 OTX1 DUSP14 G2E3 PCDHGB7 LSM4 AFAP1 KIF18B CDC25C DNAJC10 SH2D5 SRD5A1 JAG1 ZNF84 NXN CHEK1 LNX2 SOX15 SEPHS1 FADS2 NSD1 BNC1 ISM1 MFSD12 CENPP EPCAM ECHDC1 EDARADD PGM2L1 CEP55 POP1 ACTR3 TADA1 AFF1 SOX21 MBOAT1 PAK4 TUSC1 SKA1 LYPD1 HSD17B11 SANBR TTC7B VARS1 KIAA0513 TUBA1A TUBA1B SGMS1 SDHC TGFA YWHAH NUSAP1 KIF11 CKS1B PANK3 DHCR24 TSEN34 PKP4 CD82 CHRNB4 NMNAT2 ALG13 ZBTB1 RPGRIP1L ST3GAL6 COX7A1 ITGB4 ESR2 TACC3 NSMCE1 DDX59 CLSPN SACK1D FOXM1 B3GNT3 CENPH PAOX MTCL2 CENPS PAK6 ST3GAL4 MCM5 MSMO1 GAS2 GSN RAI14 CETN3 MYH1 TTK HMMR SPCS3 OSGIN1 ERFE MCM10 F2RL1 ATP5F1B TYRO3 MAN2A1 NBEAL2 WTIP NCAPG KIF23 ANTXR2 STN1 SKP2 EFNA2 EOMES CHTF18 PLEKHG3 TNNT3 PCNA MND1 PIMREG PRC1 SORBS1 CETN2 SH3KBP1 CCNF RBAK CSE1L OPN3 ACTR2 AGPS SSC4D EIF2D BRIP1 DTL P2RY12 FKBP8 SEPTIN11 PARPBP DMBX1 RAD54B ZFPM2 CCNA2 LBR IL24 PSMB10 UBASH3B PRKD2 EFCAB11 HYLS1 LAT2 LY6E PDE4DIP SFR1 ZNF627 LFNG DNPH1 SERPINB9 EEF1AKMT1 CKAP5 P2RY2 E2F7 INPP4B AHCY TFRC NHERF1 TPX2 KRAS KLHL23 LPGAT1 ITPRIPL2 TMEM71 KNTC1 PTPN3 HASPIN RBL1 SRI GPRIN1 ZDHHC2 GPRC5A MAP3K2 GEN1 PMVK TIMELESS ATP10A UPP1 ADAM12 CPAP DCK SLC25A11 PLK4 HADHB CLEC17A ANKRD29 HIRIP3 CIP2A ANKRD44 CYFIP1 KPNA2 LIG1 INHBA CDC6 CSGALNACT1 PMF1 POLE DNASE2B LRRTM2 ALMS1 DBF4 APAF1 C18orf54 KIF14 MDGA1 CEP250 ADAM9 MLKL ZNF433 CAPN2 ELMO2 LHPP TTC9C SPTLC1 SCN8A SEPTIN9 PLEKHH1 TDP1 ARHGAP19 NCAPD2 TMSB10 DOCK5 AIDA CCDC150 NUDT9 KY ERI2 ARFGEF1 ARPIN ITGA2 CNTRL FIGNL1 ARHGAP31 RUFY1 TOP2A SPRED3 INO80C ITGB3BP SAXO6 CDC20 ACSL5 ANKRD26 SP100 HMGN2 SQLE FANCD2 HMGB2 MYO3B KPNB1 ESCO2 POLA1 NDC80 KCNN4 GAS2L3 RFC5 MASTL MVD ACAP1 L1CAM CBFB PFN1 CCDC18 SGO1 DHRS9 ZWILCH KIF2C ZNF575 SDC1 TUBA1C LRRC8B NECTIN1 RAB1B DCPS CEP57L1 CCDC34 HINT3 KCNK1 APOL1 WRN SELENOI PCLAF HMGB1 SASS6 TSPO MYB NUF2 MMP9 NABP1 LMNB1 TBC1D2 SSNA1 MGAT2 ABCC5 GLB1 CMYA5 NGLY1 RFC2 MXD3 BARD1 MAN1A2 MCM3 PCDHGB6 MTFR2 MTCP1 KLHL27 HJURP CDC45 LYN TUBB PPP1R7 CNTROB GALNT1 FANCI PTTG1 BRCA1 RTN2 PLEKHG2 EDEM1 SCIN ASNSD1 PIERCE1 APIP TBC1D1 SPRY4 PBK DRP2 GRHL2 NSD2 C2CD5 MSANTD3 WDR36 PPARD MFHAS1 TRAPPC1 DEF6 PPFIBP1 H2AZ1 LIMD2 GBP2 CEP350 CORO2A DSN1 ERBB3 PARVB OR2W3 CHAF1A HNRNPA3 DDIAS KIF22 TMEM63A FAM149A MKI67 SPC25 OASL TPGS2 DHRS13 ZBED4 SEMA6B RAD51 UNG CASTOR2 PIGN IL12RB1 SENP1 KCNK6 SETX NCAPH WHRN IDI1 PMS1 MGAT5 CHML MCM6 NQO2 SMC4 SAMD9L POLH CLIC1 DLGAP5 NEXN XRCC5 NRIP1 ACAT2 PTBP3 GATAD1 SEMA4D CDK1 ACACA ALDH16A1 LMTK3 EPHB2 EIF5A CNNM4 LRRCC1 TMEM200B STIL H2AC14 PRL UCP2 GINS1 CKAP2 ANO8 FES ZSWIM9 SLF1 ACLY RAB10 PWWP3A HDC BAALC TXNIP PLCB3 HMX2 CYP51A1 LPCAT4 BGLAP MED11 SUSD1 ZNF697 SIPA1 RACGAP1 POLQ CERS6 SGCE SGO2 TMCC3 CCR2 PKMYT1 FBXO48 SLFN13 NPNT TNFAIP8 RMI1 VPS54 SLX4IP BUB1B CNN2 FDFT1 CENPI SBK1 MCM2 SFPQ CNOT9 SAMSN1 SCLT1 SPDL1 ISYNA1 DAAM1 MEST C11orf16 SAPCD2 SMC2 C6orf132 CDK2 USP15 FBXO28 PIP4K2B TTLL7 SLC39A10 BOK ISOC2 ITGAV CREB1 DHFR ZNF518B GALE FAM171A1 HES1 MAD2L1 ULBP1 EXO1 GNB4 PTPN12 CAVIN3 MAP1B DSCC1 PARP14 ITGAX ENPP1 SLC35E1 PLAU PPP1CA P4HA3 ETV4 UBE2L6 CYP2C18 TUBB6 CCDC69 SERPINB6 MBNL3 MYO1B BMP2K RRM1 KIF20A BMP1 NUP37 PADI3 CDCA5 TMEM54 GNE RBM14 C2orf69 PTGR1 MYBL2 ERMP1 ZNF420 NKAIN1 PARP12 FAM241A TCF19 EFCAB5 BLM TLCD3A DNA2 LASP1 CCNYL1 ALG6 DIAPH3 HOXD8 AFP ALDOC STRN PRSS16 ZNF23 RAPGEF6 NEK2 ERCC6L SKIDA1 MMS22L SHCBP1 YWHAQ ESPL1 SKA2 CDCA2 ORC1 SGK2 GRB10 KIF20B ALCAM CENPT WDR76 GINS2 DUSP19 KNL1 PPIL1 CTH DNAJC22 NMRAL1 METTL24 SH2B3 FIRRM ADGRA1 CRADD MELK FAM110A KRT7 CCNB1 CCNE2 BIRC5 ARID5A METTL8 DOCK8 SLC35D2 SLC2A9 GPHA2 KRT16 RPA1 TRPM4 TBC1D32 CNP GLIPR2 STK17B ZNF665 HEATR5A RRM2 SYNE3 CDCA3 PROS1 H2AC6 FDPS KLHL25 NES NUP107 ARHGEF1 BORA NFU1 PLK1 IRF8 NIPAL4 ADAMTSL1 TMEM40 SLC60A2 TMPO RMI2 CENPF MRPL42 SP1 ITPRIPL1 IL4R PPP1R26 FBXL8 N4BP2 CYP24A1 MGST3 TONSL DERA EPB41L2 DHH CRYBG3 KIF4A PTPRE ZGRF1 PAQR8 SLFN12L RAB27B ELOVL7 IGSF9 GLTP PSMC3IP KIF15 LXN CENPQ CNOT6 RNPEP TRIM59 CRISPLD2 EPB41L4A INCENP KRT19 USP43 RASAL2 FKBP1B ECPAS ASPM FGGY TRERF1 BUB1 S100A11 SEC11C MSH5 ADAM19 CDC25B CAPG FAM111A DNAH7 ZNF518A ADD2 JPT2 LRR1 COL3A1 ESYT1 CADM3 KIAA1217 H3-3A FHOD1 RALGAPA1 VWA2 LACC1 DYRK3 SLC12A5 CRHBP HMGCR CBX5 TGFBI HELLS E2F8 MSH6 HOXA2 ULK4 CHMP6 SEMA6D PODNL1 MRPS25 HMGCS1 PPP1R18 TEDC1 DYNAP CHURC1 SRBD1 VASP NDST3 LYPLA1 RTEL1 DGLUCY ZFAND4 SLC4A8 DOK1 KLHDC8A UGGT1 EIF2AK2 ARL6IP1 CD276 GJB3 DENND2D EXOC6 ENDOD1 MCM4 FABP5 CDC7 FBXO5 TYMS ITSN2 IFIH1 MALL EZH2 COL5A2 SULT2B1 GATM

Column: pnas.2214888120.sd02.xlsx-Annotation_Rat_Core-Gene_Symbol
Caption: Dataset S02 (XLSX)  Click here for additional data file
Genes (1988): SLC37A2 TSPO RASAL3 MARVELD2 EEF2 ABHD17B SLC12A6 WHRN OXSR1 ATF3 SND1 SAT1 GPR183 PLD4 ST14 RPS6KA4 MEF2D GRIK2 NUSAP1 TRAF6 DMP1 CXCL16 RBKS MAPK3 ABCF3 USP31 C19orf38 NUP54 ABCB1 PLEKHB2 ILF3 EIF3D CFP VRK1 NCKAP1L CACTIN PFKL AMDHD2 NAMPT TAF10 RUFY1 YBX1 RPL27 B3GNT2 GINS4 AURKB GFUS FKBP4 SPG11 AFAP1L1 CSNK2A2 SAMTOR FBXO33 GFM1 ACAP1 MYO1F BPNT1 JUN KARS1 PGP LRRC8D ZFAND5 U2AF1 CACNG4 RIPK3 CCDC92 ELL2 CYP4V2 MROH2A RUVBL2 VDAC1 CYTIP SEMA4D HNRNPA3 HSPA8 PMF1 ELOVL1 SELL PFKFB3 CWF19L1 ODC1 CASS4 NOMO1 EVI2A MINK1 GAPDH EEF1G PDHA2 DSC2 MTCH2 NUDT9 MYO7A RIOX1 SGPP1 CNOT11 NTAQ1 ABHD12 RBMX2 CCT4 ARPC5 PLP2 UHRF1 INTS12 CPEB2 GTF3A COX7C ZBTB21 RNF128 ORAI1 ATF1 PPP1R3D RPL4 CFL1 ENGASE WDR76 PICK1 JMJD6 GINS2 ACTG1 DHPS MID1IP1 MRPS18B PTGER2 DYRK2 RIPK2 LAMTOR5 CCDC124 NAA15 TTC27 NUTF2 PDCD2L CERT1 ARPC4 SEM1 CCNB1 MRPL4 SARS1 CCL15 CCNL1 METRN REEP4 DNAJB11 ADRM1 MADD CD33 CIART IGF1 HIPK2 CENPK GABARAP ST3GAL6 HPS5 SYF2 CLEC4A RDM1 PTAFR ICOS RGS14 RPS14 MBOAT1 CCNK G0S2 EMC4 FGD4 ATF6B PLCG2 MPST MRPS34 RPS2 ACO2 DNER STXBP2 CAB39 HDAC9 RPS3 RGCC FAHD1 SGK3 TAOK3 AKR1B10 MAP6 TMEM41B GPS2 NMT1 PHB2 POLD2 GOT2 H4C9 SIGLEC9 TLE4 FCRLA SLC2A1 WASHC2C PAF1 UQCRC1 ATP5F1B STARD7 ADRB1 TNFAIP3 DNAJC19 PPID NDUFS1 EIF2S3 STIP1 CD80 PALS2 ETS2 TLR5 EBI3 TPMT OARD1 NDRG1 PPP1R8 SLBP GNAI2 RPL35 HMBS TBK1 SASH3 SMC4 RAB7A ALCAM PDP2 CAPN1 AIMP2 GSR CLUH PSMD13 CRACDL MRPL55 TAB2 RSBN1 ACSL5 RAF1 TRIR RAVER1 TMEM192 SLC23A2 PES1 TACC2 POLR2C PRLHR FXN CCT5 CAPZB IKZF1 SLC16A1 CD37 PCBP2 BIRC2 NUP133 SDF2L1 FHOD1 CTDP1 HIRIP3 MELK NUP85 TRAPPC2L PHF19 C19orf47 GABRR2 NXT1 H2BC5 DMAP1 PSMB7 SLC15A3 RBM15 RUFY3 SDAD1 TOX2 AUP1 SNRPA1 UQCC6 MSI2 TBC1D23 ABI3 PPM1J GDF15 EIF3C PPP2R2D ZNF395 CD300LF FKBP2 BNIP3 CDCA4 GAB2 PMPCB RPL34 DENND1C TAX1BP1 CYRIB NOP16 TCEA1 PRPF3 STK11IP CREG1 METTL14 ZDHHC18 RPS29 GBE1 LAPTM5 RHOG PIK3C2B LRRC25 NDUFAB1 ANTKMT USP1 BSG SDCBP CFAP20DC MREG SH3BP2 RCC1L BID PRDX1 CIMAP1C RANGAP1 GK PKM HINT2 NAPSA SFT2D1 ALKBH5 SLC7A6OS HK2 PRKCQ CRELD2 CEBPE LPXN METTL17 GNE IGFBP3 PGAM1 TMEM229B RAB8A UBE2J1 IL18BP SLC37A1 FTSJ3 CCDC43 HAT1 SOD1 PUS1 S100A9 GPR137B ZFAND2B ATAD3A XTBD1 RCAN1 CDC6 BMP2K TMEM176B FARSB TMEM144 LAT2 PIK3CD TOMM40 HSPB1 TLE3 EIF2B2 SLC26A11 AKNA RPL32 SLC35B1 PPIP5K1 SEZ6L ARL6IP1 CLCN6 MTHFD1 WWP2 TARS2 MALT1 SNN ANXA3 IGSF8 PACS2 GTF3C2 HSPA5 CUEDC2 AGMAT ALYREF KIFC1 RPL30 TK1 TMEM177 UNC13D UBAP1 RBM47 NOLC1 TMEM248 C16orf90 PLCB3 UBXN1 AP1G2 ARPC5L MFSD12 PDHA1 NCBP3 RELT GOLM1 ALOX15 RNF150 SMG9 NDUFA13 H1-5 BIRC5 PALB2 HNRNPD RALGPS2 SAFB DLL4 NUF2 CHAF1A PPP6R1 ATP1B1 SIRPA ACP3 MTPAP SRRT ARHGDIB FARS2 LIG1 RILPL2 LRP8 TEX9 CDC42EP3 ATP5ME NSUN2 SMARCA4 STARD3 RPL23 IQGAP1 GMFG AKR1A1 SGK1 SERGEF CWC25 CD300A RPS6KB2 STK10 ATP5PD KLK3 COX7A2 RCC1 KCNN4 POLK FLOT1 GCH1 ZSCAN25 SDHB UCHL5 DENND4B TECPR1 MT-CO1 PSMD2 NDUFA2 RBM25 CLDN15 PTPN7 RPLP2 FGD3 PRPS2 PWWP2B PSMA1 SMAP2 PUM3 TIMM44 HROB PCED1B TATDN2 CFLAR CTRC TJP3 SNRPD3 TMC1 PRPF19 ZMYND15 ARMC3 TPBGL AARSD1 GNB2 CITED2 PGPEP1 ASAH1 CDCA8 BCAS2 XAB2 PIF1 APLN RNF126 FAM241B NUP88 RPL9 ELAC2 METRNL GTF2H2C CIAPIN1 PSMD11 SYK FXYD5 HSPD1 RABGGTB HIKESHI DNAJC5 CADM1 GGA3 PRR29 MIS18A TRIM46 KLF6 ALOX12 TRAF3IP3 PKN1 ARRDC1 RBM28 DDX27 DIAPH1 KCTD13 LSM4 PA2G4 SDHD SHTN1 CD86 PTPN1 MRPL37 YEATS4 CSF1 ADAP1 SPRY2 NFKBIB PAG1 IDH3A VPS72 B4GALT6 TBL1XR1 NCOA4 GPATCH3 IFIT1B STAP1 SVIP NMT2 NDUFB3 DOCK8 APOBR ZBTB43 B4GALNT1 LILRA5 CENPA USP15 NSA2 NOS2 AGAP2 SLC6A12 DIS3L GRWD1 C19orf81 MTG1 MAST3 UCP2 PTP4A2 TNFSF13B DEDD2 CXXC1 HAGH SQOR PABIR1 ATP5MC3 RPL13 DNAJA1 S100A8 TMEM183A TAF15 CLCN4 TCTN1 NQO1 ARHGAP26 SLC11A1 LARP1B RASSF5 KANK3 CYFIP1 NDE1 SYMPK ELL ARHGAP18 COX6B1 TRPM5 PMPCA COX6C ATG16L2 TFPT LPAR6 CAPZA1 AGO2 SLC47A1 ARFGEF2 GPI CDH23 PM20D2 SSTR4 RPA1 PSTPIP1 PFKP CD68 COL4A3 POLR2K GBA2 RPL18 KDM1B TRIT1 IFI30 RBM42 GSTM5 MT-CO3 LIPA CDC20 SLC30A1 UNK RPS23 CLK4 LRCH4 HOOK2 PTGER1 RGS10 NCF4 COPG2 LONP1 F13A1 DDX55 PPP4R3A CGRRF1 LDHA DDX59 ESS2 DNAJC9 MROH1 PDHX TMED4 XPO1 SNRPD1 ARHGAP24 TES FLCN OSBPL8 PAQR7 CCT2 MBD6 SCIMP CENPN ARHGEF1 KCNAB2 TRAPPC3 H1-4 RPS17 GDPD5 FXR2 OSER1 EFHD2 PDGFA AP3D1 TMEM171 ITSN2 CKAP2 VAV3 EIF4E2 EZR RPS24 SMYD2 CCL13 ANAPC15 IRAK2 COMMD4 STK17B EIF3B OSGIN2 AFTPH GPR132 TEKTIP1 C9orf40 GIT2 TRA2B ITPKB PPAN ALOX5AP TMEM181 SNRPB PMAIP1 MCCC1 LSM3 DKC1 CCDC112 TRAP1 AHCY RASA4 PANK4 CHEK2 FETUB ALDH3B1 POC1A C16orf54 ZFAND2A VSIG10L KATNB1 DRAM1 ABHD18 RPL5 BRI3 MEA1 NHSL3 SLC37A4 PIP4P1 SAMM50 CHORDC1 ATP6V0D2 UQCRFS1 MRPS18A ITGA6 ATP2A3 NDUFA6 FASTKD1 PDCD6IP PDK1 FAM107B TRIM37 SDHC NDUFA9 PREX1 TSPAN14 TMEM147 SOAT1 USP32 SELPLG ARHGAP45 SEC24C POLR1D GOLGA7B CHCHD1 ARHGAP27 COX6A1 MICAL1 SMS HSP90AA1 IQGAP3 ANP32B VAPA DTNBP1 WDR70 CLEC4E RAB14 DHX38 BLOC1S2 ACY1 AP1M1 DAPP1 HCLS1 E2F4 NCF1 GON7 SERBP1 SRSF2 TPD52 CLEC6A LGALS9 WDR81 C9orf78 CEBPB PGAM5 AIFM1 EEA1 BABAM1 CCDC88B PTTG1 SLC25A13 OPA1 SOCS7 PIM1 RPS8 CCDC28B PTPRO HCAR2 DHFR TUBGCP2 UNC119 STX4 C2CD5 RAB7B SSB KDM3A SNRNP25 KRI1 SLC3A2 REXO1 SLAMF9 RRM2 C1QBP SNRPA PGAP2 TUBA4A NOCT SNX5 RNPS1 NKAP PXDC1 ZFYVE26 RPL36A UBTD1 AFG3L2 YWHAE GPD2 PFDN6 SPG21 CYP4F2 WSB1 AP1S1 TMEM38B CPPED1 SMIM8 SLC16A3 IDH2 CLASRP FBXW4 CD274 ITGAM SIRT2 MED28 APEH EXOC6 CAMK1D UBE2V1 RPS25 MACROH2A1 PRODH2 CTU2 PPP1CA BUD23 KAT7 VPS53 MPC1 DGKZ GET3 CARD9 ILRUN ATP5F1A SPATA13 RAPGEF1 EDEM2 NACA CLTA NAA50 TIMM17A NOP10 GNPTAB MRPL27 EIF6 DCAF11 MTMR7 ERP29 DNASE1L1 CENPM TNIP2 CAMKK2 SPOUT1 ZDHHC13 POR KPNA1 NT5C2 LST1 ATP5PO EIF5 RCSD1 SLC12A7 REXO4 TARS3 ITGAX MAPRE1 PPIF MMS19 COL20A1 JUND RAB29 DEPDC7 COX7B JAG2 PSMB3 ACAA2 UBE2D3 DAGLB ERO1A SEMA4B ARL5C GFER NFKBID SNX3 COMT MAPKAPK5 MAPKAPK3 DHODH ARHGAP9 SLC27A4 NDUFB7 MKNK2 RPP30 GRIPAP1 ARHGAP22 DOK2 CISD1 CLEC5A LMO2 TPM3 MRPL52 MRPL3 NCF2 RALA NCR1 CDKN1A RPS11 PTP4A1 ANXA2 ZNRF1 SEPTIN1 GRN STC2 PLIN2 POLR1A ASL TBC1D2 SYT3 SEMA4A RELL1 HIGD1A SMU1 NPEPPS PYCARD LYZ NFE2 ABR MRPL43 INSIG2 PSMA6 FOXO1 HMGB2 MAFF HSD17B10 NEK6 CORO1C HSPE1 RUFY4 PTK2B LCP1 LONRF3 MAFG ARHGAP19 LAMTOR3 CARD14 TYROBP CARNMT1 PHYHD1 MRPS26 CHKA EIF1B PET100 RBM38 VPS39 ALDOA RPS27A MAPK1IP1L NUCB2 BUB1B EPOP STOML2 CHMP4B TBXAS1 NDFIP2 RAB20 RPL37 ABCB11 BLM RRAGD FEN1 PTPRC ENO1 CHCHD3 GSE1 CD53 PANX2 ADSS1 STX8 RPL12 RPL11 PSTPIP2 USF2 ACSF3 NAA20 MT2A LPAR5 UQCRB RPS6KA1 ARIH2 ATP5F1D ACTR3 LCP2 SLC25A11 TFEB PPP1R3C ZNF526 TBC1D24 REL SYNGR2 CORO7 EIF3G ANPEP CSK DYNLT1 P2RX1 STX7 MCEMP1 GRB2 FES FAM133B SEC14L1 SLC7A2 NOL7 MLH1 TMEM256 MGARP ETHE1 ATP6V1A PBK SPAG5 APH1A IRF5 METAP1D RNASET2 PACSIN1 VASP STX3 MRPL38 SYNRG PSMB8 NIBAN2 LINGO3 SMOX RNF167 DDX54 CS HNRNPF ARHGDIA ELMO2 FLII ZC3H13 LRRFIP2 HSPA1A MGST2 NPC2 ID2 CYBB PELP1 ATP6V0E2 AIMP1 CEP131 FAM20C NADSYN1 CDT1 CACUL1 PLSCR1 IST1 BIRC3 MECP2 PRR15 HEMK1 LRRK2 MCAT TRIM65 DNA2 CARD19 CSF2RA SUGP1 FAM3B IMPA1 RACK1 PSMD14 CD40 SLC12A9 PHF23 PIK3AP1 SRRM1 PSMB4 TUBG1 DDRGK1 ITGB2 MCMBP CCT8 HLTF KPNA2 TRAPPC11 EIF4E3 ATP8B4 PSMD1 GPAT3 P2RY2 HDDC3 SH3TC1 AGK CTSD TOR1AIP2 TXN NT5C CDK2AP2 TKT ACOT9 PSD4 ADM DEGS2 FNIP2 TAFA3 POLD3 ANXA4 PTPMT1 NEK2 IRF2 CYLD CYTH2 CWC27 BAX WHAMM SLC19A2 TECR STOM CNKSR3 MRPL42 NDUFV1 PPIL2 NPC1 MRPL22 EMILIN3 PGK1 RPS3A STK24 ANP32E DHX8 RGS18 MAP4K2 CHMP2A SQSTM1 INPP5F NDUFA8 PEDS1 LAMTOR1 H2AZ1 PCBP1 FCRLB LITAF EIF4A1 CD300C RPL21 NDUFA10 CNPPD1 TRIB3 TUFM RPL31 ENOPH1 EPB41L2 PLAU EMC6 RNH1 RABL6 ANAPC13 CSNK2B UQCRH CH25H BCAR3 FHIP2A SREK1IP1 FNIP1 BLTP3A DEF6 NPC1L1 CMTM6 RPLP0 SGMS2 USP4 RPS21 BUB1 MACIR FKBP15 LARP7 TFIP11 RHBDD1 CDCA3 CIAO2A CWC15 FBL GCLC NDUFB8 RPL19 RGS19 TNFSF13 PRPF31 BNIP1 SPG7 NMNAT3 RPL24 IQGAP2 CHD7 PER2 PARVB SAMSN1 FAF1 MYG1 DRD1 AP1AR OCIAD1 RPS10 TAF3 HSP90AB1 XPO6 NIPSNAP1 PPP4C VPS54 HCST EIF2S1 DNTTIP1 NOP53 INPP5D ARLN MXD1 RPL29 SDHA AOPEP SNX8 STMN1 PPP1R3B FASTKD4 BTK TTC7B DNMT3A PTPN6 ST7 NDUFS3 EPHA2 PLXNC1 GM2A ACSL4 RPL28 CPSF3 PIP4K2C METTL27 ERMAP BEST1 PSMD3 LSM2 TAPT1 CCRL2 ATP5IF1 ECT2 AK4 STK26 UBA5 POLR1B MRPS35 BRMS1 GALM AQP9 PSMB6 CHAF1B SNX15 MLF2 HYOU1 SECISBP2 NLRC4 ANP32A CLN3 ST3GAL5 DOCK2 SLC25A25 SART1 VEGFB IAH1 CKB PHKG2 DDHD1 AP2S1 TMBIM4 IQSEC1 VAC14 GLTP CD44 CARD11 SCN10A MRPL32 EIF3A ARHGAP15 S1PR5 F2RL2 HEXD LPIN1 MMP8 ARHGAP25 RAB11FIP1 VAV1 EXOSC5 RNPEPL1 RPL18A IK FBXO5 LETM1 CLPTM1 BDH1 VPS35 CORO1B FAM162A CIB1 OLA1 FCGR2A AIF1 CYCS FAM111A DHX16 CLCN7 WAS MRPS23 NT5DC1 ATP6V1D NDEL1 PIK3R5 MAP2K1 HAUS5 ATP6V1C1 RPL17 ZDHHC14 TBC1D9 TPCN2 MATK SERINC2 CCT3 SF3B2 IFRD2 RRAGC MAP3K9 MRPS5 RPL14 PTGES3 TMEM62 CD84 TMEM120A COX4I1 SORT1 MTFP1 AURKA PRDX5 KLHL30 RRP9 TWF2 EIF3H CTSZ CD180 HSPH1 VEZT DDX23 HLX SF3A1 RASGRP3 PLD3 LRRFIP1 CLEC16A CHCHD4 HCK HMGCL VPS37A CORO1A CAPZA2 MAPK8IP3 ATG3 FADD SNRPC THOP1 TMEM39B TXNRD2 UBE2M OGFRL1 GRAMD1B RHOT2 MEF2C PLAGL2 MSRB1 BRD7 PFN1 LPCAT1 RBM44 SYNGR1 DNAJA2 PHOSPHO1 PRC1 RFC5 NR1H2 TASL TEX2 RHOV PATL1 PLA2G7 ME2 UQCC3 PREPL CDK6 RHBG FCER1G ATP5MG ANGPTL8 GPNMB FCGR3A ACOD1 PIK3CB CRLF3 GNPDA1 CNBP FDX1 GPX1 IRAG2 RPL15 THUMPD3 LY86 CIZ1 ARHGAP30 PID1 ITPRID2 RAB1A EMC7 PRCP UBC ATG7 SAPCD2 FLVCR2 SHMT1 CYBA CDCA7 OTULINL RDH13 MRTO4 TALDO1 ERI1 SNRPE HNRNPA1 CD83 YWHAH IFIT1 PRMT7 CHMP5 EFTUD2 RPS5 RASSF3 TEC ABCB10 CEP70 SNW1 ARPC3 DBNDD2 ALKBH3 NDUFB6 MAP4K1 SLC16A6 SLAMF8 TEX30 SLA EIF3I BTF3 HCCS FMC1 ARRDC3 RGS2 DDX39A GATB LYN RGS1 HMGA1 RSL24D1 TAGLN2 MRPL45 UTP11 VPS11 THEMIS2 CHMP7 RPS15 CSF3R ISCA1 CCL3L3 CLEC2D SAP30 FOXN2 DNAJC4 MCOLN1 ATP6V1E1 MAPRE2 PNRC1 CENPO UQCR10 FBXO7 CDC5L SMN1 NOP2 HERC4 CDS1 NRROS HSPA9 EIF2B5 LCK H3-3B EMD TM4SF19 IER5 DUSP3 FOXO3 STAT5B FAM241A SIK1 DVL2 FAM3C PILRA DNAJC11 TOMM22 SIRT7 FSIP1 CCHCR1 NUDC BCAP31 C1orf174 OSTF1 CDC37 DCAF15 SLC9A7 RPSA TREM1 SSRP1 NDUFAF7 BIN2 PTCD3 BCL2L1 CERS6 DGKD TCIRG1 NR2C2AP VDAC2 PLEKHM3 CYC1 RAN CDK9 FOXRED1 CCDC12 HSPA4 HS3ST6 ARID4A TEX264 ANAPC7 RPL6 PACSIN2 RAD9A GLIPR1 SEZ6 GMNN COMMD9 IWS1 TMEM126B CXCL1 CSTB DNAJC2 EGLN3 BCL2A1 SNRPD2 POLR1H RFC4 NDUFAF3 INCENP SEC23B WBP2 CAP1 COX5B RBM8A GPSM3 OAZ1 CLPB CDKN2C PEX16 NCEH1 DUSP2 WDFY4 ELANE ICAM2 LPCAT2 GYS1 GGH SERPINB1 FAM110A SPC24 HK3 BANF1 BAIAP2L1 PPP6C RPS16 NDUFS7 PINLYP SPI1 MRPS15 ARRB2 FTH1 RAD23A NEDD8 CCND1 POLR2G KNSTRN PPP1R15A MRPL39 CANX TDRD5 FAM217B SHCBP1 PTPN23 NAB2 RBPJ NPM1 MFSD11 PRMT5 PARVG PPP1R16B PDCD6 CHST12 PLEKHO1 SLC25A5 TMEM14C ACSF2 ARHGAP11A NDUFS8 POLDIP3 RACGAP1 ADPRM RNASEK PDSS1 HSDL1 SNX20 TIMM50 ALOX5 TRIM55 RFC2 CD1D TACC3 NCOA3 CCT7 RPS28 DENND3 TSEN54 SBNO1 SLCO4A1 APBB1IP XYLB GDE1 EED SH2B2 PLEKHM1 TMEM273 MAP3K1 CA4 PNPLA7 VPS33A PLCB2 TLR6 MYO1G CCNG1 SKAP2 CXCR4 FNBP1 ELF1 CYP19A1 MRPL9 MDM2 PDPK1 ST6GALNAC4 LAMP2 NFKBIA RHOF PCGF5 CALM1 CCDC181 CMIP SLC25A37 RAC2 G6PD HAVCR1 FTL SPNS1 TAC4 CHLSN DUS1L RCOR1 TRPV2 GLRX3 ADAMTS13 ARL8B BLNK MCRIP2 PYGL ATP6V1B2 CXCL3 THOC5 NFU1 GADD45B STXBP1 CD6 RPS12 LRP12 MDH2 SNX10 SRSF4 GMEB1 MTPN TAGAP MEIOB RHBDF2 DONSON UBXN4 ATP5MC2 DGAT2 RBM17 ISCA2 SGPL1 RALGAPA2 ANXA7 PHGDH IDH3B SPCS2 SMNDC1 SIN3B SARS2 GRK2 TM6SF1 ARHGAP4 EIF1AD R3HCC1 ATP6V0C MRPS12 SLC2A6 AP5B1 CDC42 SPN LILRB4 THYN1 SERPINI1 IMPDH2 VPS26A C19orf53 CD200R1 FAU CLEC12A MSR1 NUP210 CACYBP IL1RN KIAA0930 DNAJB1 PKN3 INTS7 VPS18 ARPP19 NME1 LYSET MRPL12 PCSK1 FIGNL1 PLEK ATP6AP2 IDH3G IMP4 EMG1 CCNA2 GGA1 EPB41 DRAP1 PARS2 NR0B2 SEC11C DDX41 PACC1 RPL3 PABPC4 ESPNL TOLLIP SNX30 PPP1R15B TBKBP1 PCNA EIF3K DDIT3 FH HASPIN PAX8 DOK3 ABCF1 BAG3 ARAP3 TMCO6 NDUFB11 COMMD8 NUP50 MCM3 NDUFB5 GMPR CDK11A NDUFC2 CREB5 PTGER4 UPF3A VMA12 SS18L2 PKIB CSF1R XRCC1 EIF4A3 HOPX MLXIPL EIF2B3 PIAS1 ARPC2 LPCAT4 LBR TMEM156 EMB TPI1 BTG1 NUDT21 TROAP SURF6 TOX4 INO80E TMEM176A UXT SUN2 BHLHE41 FKBP8 LRRC42 ACADL TMEM106C MMP12 CYSTM1 FMNL1 CAPG MARK2 GNL2 CPOX KIF18B GTF2H1 RAC1 SLC25A43 STK4 DOHH CCDC174 DNAJA3 GALE CEP72 THSD8 RSRC2 PPP2R3B GPRC5D IFITM3 TRAPPC4 MIA2 AEN NCAPD2 PLEKHF2 RAB44 GAK HMOX1 CRY1 TNFAIP8 PTPRE SLC52A3 SF1 MCM5 FBXL6 GYG1 TLE5 MILR1 NBEAL2 PARK7 NLRP12 POLR3C RBM22 MBP CDYL2 CCL4 P2RX7 UCK2 PPM1G ATP1A3 RBM7 E2F2 PDE7A NDUFV3 FERMT3 CYTH1 NDUFB10 DNM2 LGALS3 LIAS HIP1 NUCKS1 NUCLEOLIN ZNHIT1 IFNGR2 OTULIN DNPH1 EXO5 NEURL3 RAE1 MRPS33 TMC6 MYBBP1A BCAP29 MRPL15 CD59 FGR NPLOC4 ACP4 WDR91 EML2 UPF1 ESRRA LSP1 LYAR CLPP CDH17 RPL10 EVI2B YBX3 IL36B PGD FGGY MIX23 TBC1D10B LYL1 NRN1 TPP1 FAM53B HVCN1 COX5A PDHB SPP1 EIF3M SPR GDI2 MRPL58 ZNF641 ARVCF ATF4 EIF3F KGD4 DENND4A CRLF2 OSGIN1 SLPI CLPX UBE2C RP9 GHITM ASS1 PSMD4 RNF130 PTMA PLA2G4A ST8SIA4 RAB5IF ATP6V0D1 GATM PROK2 ABHD2 PKMYT1 DYRK1A NAPA MTHFS RPL22L1 ATP6V1H CCNF GLRX MRI1 TCF23 STS FBXO6 EIF1 MTA3 PRKCD FZD5 THEM6
